Paper: PMC10641500
Gene lists read by software from the paper's tables and supplementary files (Rummagene). Names were converted to human gene symbols, whatever the organism studied; row order is not kept.

Column: mmc6.xlsx-Supplementary_Table_10-Unnamed_9
Caption: from all three types of information. Detailed annotations were provided in Tables S9 and **S10**  Table S10. SNPs that reached genome-wide significance (P < 5E-8) cross-trait meta analysis (bi-directional SNPs), related to STAR Methods, related to STAR Methods
Genes (19): TNXB, ADCY10, PLEKHH2, TNRC6B, ST6GALNAC3, GCKR, PPM1B, HLA-DQA1, ABO, JMJD1C, PNPLA3, HLA-DRA, SCAPER, HLA-DQB1, ABCG8, KLHL29, IL23R, FADS2, MFHAS1

Column: mmc6.xlsx-Supplementary_Table_10-Unnamed_10
Genes (18): ABO, TNXB, TNRC6B, JMJD1C, ABCG8, ADCY10, MFHAS1, PLEKHH2, HLA-DQA1, PNPLA3, HLA-DRA, KLHL29, GCKR, SCAPER, HLA-DQB1, IL23R, PPM1B, ST6GALNAC3

Column: mmc6.xlsx-Supplementary_Table_10-Unnamed_11
Genes (17): ADCY10, GCKR, CYP7A1, TNXB, ABCG8, PPM1B, HLA-DQA1, HLA-DRA, IL12RB2, ADSL, MFHAS1, PNPLA3, HLA-DQB1, AIF1, CDKN2B, ABO, FADS2

Column: mmc5.xlsx-Supplementary_Table_9-Unnamed_9
Caption: had functional support from all three types of information. Detailed annotations were provided in **Tables S9**  Table S9. SNPs that reached genome-wide significance (P < 5E-8) of cross-trait meta-analysis(one-directional SNPs), related to STAR Methods
Genes (179): SETBP1, SLC10A2, RABGAP1L, GATAD2A, SLC13A1, SCAI, PTK7, RABEPK, DAP3, RFXANK, ABTB2, FOXP2, FUT6, PXK, BLK, AGFG1, THADA, CTSB, PLEKHH2, ZNF462, TOX, DMWD, CRLF1, SMAD7, POC1B, MAML3, MUC22, SATB2, FAM227A, TCF12, POU2AF2, PSTPIP1, HCN4, TMEM59L, FBXO46, PPM1B, METRNL, CYP21A2, TANK, CNTN5, RBMS1, RBL2, TMEM161A, GIPR, SHF, NLGN1, SPATS2L, SEMA3F, ZSCAN31, PRDM6, LAMC1, YBEY, MCCD1, SMAD3, DIAPH3, ABCG8, LRBA, LRPPRC, ABCG5, CEP295, FUT3, ECE1, ABO, BICC1, DNA2, NEGR1, FMN1, KCNH5, MAL2, CCDC12, CAMKMT, OR12D3, CCDC149, DAGLB, TM4SF4, EFEMP1, GRM8, TCF4, HOMER2, NKAIN2, MAMSTR, BTN3A2, HHAT, DYNC2LI1, AKAP12, SLC39A8, WSCD2, FUT2, ERBB4, MLLT10, PGCKA1, TRIM46, ATP8B1, MTUS2, ALPK3, NCAN, FSD2, DNAJC1, TNIK, CLMN, ANPEP, TTC39B, CACNA1D, NCAM1, CDH1, KIF16B, FAM120AOS, FOXP1, SYN2, CCHCR1, HTR5A, PDS5B, PRRT1, MYPOP, BTBD1, DPYD, SLC17A2, SNX13, SULT2A1, GPR161, UNC80, HAPLN4, TMEM120B, RAD51, APOB, ERC2, BMP5, SFMBT1, SERPINA1, MYO18B, CTIF, GCN1, NAV3, AFF3, HNF1A, GMPR, DDX17, MAP1A, FAM120A, FCGR2A, LCORL, GDF7, IQSEC1, REEP3, MARCHF8, NOS3, IQCH, APOE, NME7, MRPS9, HNF4A, CSPP1, VCAN, DMC1, QPCTL, SCAPER, TRIM15, PJA2, POU5F1B, INTS3, CRTC1, ADAMTS18, HNF1B, UBR1, HLA-DOA, SLC26A3, GRM1, BMP2, LINGO1, FHIP1B, BAZ2B, FBP2, MTX1, SYMPK, RAB40C, DNAH1, POLH, SLC22A3, RBFOX1

Column: mmc5.xlsx-Supplementary_Table_9-Unnamed_10
Genes (153): CCDC149, DPYD, METRNL, TMEM161A, MTX1, SLC17A2, MAP1A, LCORL, UNC80, PPM1B, SATB2, ZNF462, TCF4, WSCD2, PJA2, NCAM1, IQSEC1, FCGR2A, CDH1, CCDC12, KIF16B, APOE, PSCA, NKAIN2, GIPR, RAB40C, RPS21, ABCG8, SCAPER, APOB, RAD51, INTS3, TCF12, DMC1, FUT3, NAV3, GATAD2A, SCAI, SMAD7, FUT2, TRIM15, MAMSTR, GCN1, MYPOP, PSTPIP1, HNF1A, POLH, BMP2, SPATS2L, BTN3A2, HHAT, IQCH, MLLT10, NLGN1, DNAJC1, PTK7, ANPEP, CTIF, TM4SF4, BLK, ABCG5, SETBP1, TRIM46, SEMA3F, RBL2, ERC2, HNF4A, DAGLB, TTC39B, BICC1, PDS5B, TNIK, CAMKMT, POU2AF2, CEP295, CRTC1, RFXANK, MCCD1, HTR5A, MUC22, NME7, RABEPK, SLC39A8, DYNC2LI1, FOXP2, CYP21A2, CLMN, GRM1, NCAN, BAZ2B, SLC10A2, ADAMTS18, SYN2, BMP5, ABO, FAM120AOS, PXK, LAMC1, TOX, EFEMP1, SFMBT1, GRM8, HNF1B, LRBA, MOB2, DAP3, LRPPRC, RABGAP1L, PRRT1, FHIP1B, RBFOX1, SCG5, POC1B, DMWD, NEGR1, CRLF1, SERPINA1, UBR1, QPCTL, SHF, PLEKHH2, THADA, GMPR, ALPK3, MAML3, HLA-DOA, PGCKA1, FMN1, CTSB, SULT2A1, FBXO46, FOXP1, SLC26A3, CACNA1D, ERBB4, ABTB2, ECE1, FAM120A, NOS3, RBMS1, VCAN, CATSPER2, SNX13, PRDM6, YBEY, TMEM120B, CCHCR1, SYMPK, SLC22A3, DDX17, CNTN5, MRPS9, LAMA5

Column: mmc5.xlsx-Supplementary_Table_9-Unnamed_11
Genes (171): KCNH5, FBXO30, SLC22A3, C11orf42, NCOR2, DUSP12, GPR52, COMP, LAMA5, RAB40C, SULT2A1, NR2C2AP, SMAD3, DCLK2, PPM1B, SURF6, FUT6, DPYD, CRLF1, DNAJC1, TCF12, TMEM161A, SEMA3F, ABCG8, SMAD7, RNF186, MCCD1, EFEMP1, GCN1, CCDC12, MAB21L2, MACIR, GTPBP2, SLC26A3, HSPA5, THADA, GATA4, BTN3A2, MAPKAP1, FBXW8, SPATS2L, PDS5B, PHIP, ERC2, SLC17A2, AKTIP, BMP5, GREM1, PDHA2, FAM184B, CEP295, KIF16B, POU5F1B, RPE, QPCTL, DMC1, ANPEP, UBR1, BTBD1, BMP2, CCDC149, ABO, DDX17, TRIM46, REG3A, GOLGA1, RPS21, TRIM15, SFMBT1, IQCH, FOXP2, SCAPER, ADAR, CRTC1, FBXL18, CLMN, PSCA, IER3, DYNC2LI1, APOB, UGT1A9, SRF, ARHGAP42, TMEM59L, NUP153, MBL2, CA10, SLC39A8, DMPK, SLC10A2, CAMKMT, TTC39B, TIMP4, NCAN, PTK7, ABTB2, BMP4, ABCG5, TTBK2, FAM120A, HLA-C, MAMSTR, HAPLN4, TM4SF4, KRTAP5-2, ATP1B1, SLC28A1, FBP2, NLGN1, POU2AF3, DNAH1, HNF1B, NCAPG, MTX1, PGCKA1, PLEKHA5, PLCXD3, HLA-B, KRTAP5-3, YBEY, DEFB136, SLC8A1, LITAF, MAP1A, RPL10L, CPLX2, ABCB4, GRM1, SERPINA1, NR2F2, MAF, OR12D3, MGST2, NOS3, TANK, GIPR, CCKBR, GJB5, FAM120AOS, LRBA, TMEM120B, EIF3H, TERF1, PRRT1, KNL1, HOMER2, RAD51, FUT2, NFE2L3, ADGRA3, CMKLR1, SERPINC1, NAV3, CAPZA3, WSCD2, GDF15, PTH1R, PLEKHH2, RBFOX1, BTN2A2, HLA-DOA, MLLT10, MUC22, PSORS1C2, GNA12, IRF2BP1, ZNF462, CLDN23, DNAH9, ABCG1, LRPPRC

Column: mmc5.xlsx-Supplementary_Table_9-Unnamed_14
Genes (5): MCCD1, TMEM59L, TTC39B, TANK, FBP2

Column: mmc9.xlsx-Supplementary_Table_14-Unnamed_2
Caption: retained the results of gene-trait pairs that had been identified in the ACAT analysis (**Table S14**)  Table S14. Results of mendelian randomization analyses inferring the association between gene expression and the digestive disorders by SMR method, related to STAR Methods
Genes (240): GNA12, MAMSTR, POU2AF3, HDGFL3, ZKSCAN4, SLC39A1, IZUMO1, NCAM1, GDF7, RNF5, FDPS, DYNC2LI1, HLA-DOA, ABCB1, UBE2Q1, RPUSD2, LRPPRC, OXCT1, SYMPK, HLA-A, LY6G5B, HCN3, EIF2B4, FAM227A, SNX17, MAP2K5, MFHAS1, PSMB9, PEX11A, QPCTL, ZNF513, CCHCR1, C2, ZSCAN31, GMIP, TTC39B, TSSK6, LAMC1, FLNB, JMJD1C, KCTD6, HNF1A, NEIL2, PSCA, YBEY, CUL9, ATP6V1G2, TAF1D, CROT, ITIH4, POU5F1, EPM2A, SMG5, TMEM176B, TNXB, SIRT4, ZKSCAN8, HLA-DQA2, NCR3, SLC27A3, PXK, TRIM27, WASHC2C, PSORS1C2, CTSB, ATF6, IRF2BP1, ZKSCAN3, APOB, FDFT1, HLA-DQB1, LRBA, GALNT4, NME7, BTNL2, C4A, RBL2, HLA-DOB, SAMM50, PJA2, DAGLB, MPHOSPH8, H4C12, HOMER2, CSNK2B, NRBF2, LITAF, SFMBT1, PRSS16, ADAM15, NTN5, TMEM176A, GOLGA1, CERS6, UBA7, TM4SF1, RASIP1, HFE, PHIP, MORN3, ZSCAN16, HLA-DRB1, SMCO4, MUC1, LTB, AOC1, ITGB6, GMPPB, FAM220A, ZNF165, CYP21A2, NHLRC4, PPM1B, CABLES2, DIP2A, DCAF16, SHPRH, REEP3, DDX39B, BTN3A2, HLA-DRA, C4B, APOM, RAB40C, PPP6C, PREPL, CCDC12, HLA-DQB2, STIMATE, C21orf58, BCAT2, GCHFR, SCAPER, POLR1H, AAGAB, RFXANK, LTA, MED17, BORCS8, H2BC12, ZFP57, RPLP0, ELL, GCN1, TCF4, KCNH2, ARHGAP42, C15orf40, IRAK1BP1, NOTCH4, FAM120AOS, MYPOP, YY1AP1, ABCB4, SPPL3, ELAPOR2, CATSPER2, SNX13, PSORS1C1, LY6G5C, HLA-DRB5, UGT1A1, LST1, VWA7, RAC1, HLA-DQA1, AGPAT1, SKIC2, LDAH, GATAD2A, THBS3, MST1, BTN2A2, AGER, TRIM31, C15orf62, SMAD3, INKA1, RBM6, FBP1, TNF, BMP4, PRSS22, RNF123, MAU2, RMDN3, FUT2, PLEKHA5, PBX3, UGT1A8, ABO, WFIKKN1, MAPKAP1, BORCS8-MEF2B, ADAR, HLA-C, METTL26, MICA, PRRC2A, PRRT1, FAM120A, MAML3, PBX2, AIF1, S100A13, H3C2, HSPA1B, TCF19, NFE2L3, PHF2, GPANK1, TRIM26, RBMS1, PLEKHH2, FADS1, ABT1, SYN2, RPP14, RABGAP1L, DDX17, VARS2, CPNE8, SLC22A3, YJEFN3, PIGQ, MST1R, ENTREP3, GBA1, MICB, HLA-B, HYAL3, ZMYM5, ETFA, GLDC, LAMA5, USP40, WDR90, RFT1, REX1BD, PSPC1

Column: mmc14.xlsx-Supplementary_Table_19-Supplementary_Table_19_Drug-gene_interactions_related_to_digestive_disordersrelated_to_STAR_Methods
Caption: CNR1, UGT1A1, and CYP19A1. Among these drugs, 66 drugs were indicated for digestive disorders (**Table S19**)  Table S19. Drug-gene interactions related to digestive disorders, related to STAR Methods
Genes (43): CYP19A1, ABCB1, MSH5, UGT1A6, HNF4A, PSORS1C1, HLA-DPB1, HSPA5, UGT1A10, GDF15, NOS3, UGT1A1, CDSN, DIAPH3, APOB, ANPEP, MICB, SULT2A1, UGT1A3, HLA-A, ALOX5, TNF, UGT1A4, KCNH2, RBL2, VCAN, HLA-C, HLA-B, LPAR2, CDH1, FEN1, UGT1A9, UGT1A8, CACNA1D, ABCB4, NPR1, SLC22A2, EHMT2, PNPLA3, MPHOSPH8, MUCL3, PRRC2A, OASL

Column: mmc8.xlsx-Supplementary_Table_13-Supplementary_Table_13_Results_of_gene-set_analyses_for_multiple_SNPs_within_the_corresponding_genes_using_ACAT_method_related_to_Figure_5
Caption: genes that showed clues in the cross-trait meta-analysis according to the SNP annotation results (**Table S13**)  Table S13. Results of gene-set analyses for multiple SNPs within the corresponding genes using ACAT method, related to Results, related to Figure 5
Genes (559): APEH, ARHGAP42, OR5V1, PLA2R1, TDRD15, CERS6, PSORS1C2, LTA, NHLRC4, FKBPL, BAG6, KCNN3, RBM5, MSH5, GDF15, CDH1, FSD2, PRR35, RPP14, KCNJ4, C11orf42, NAA80, SLC39A1, BCAT2, KRTCAP2, PPM1M, CNR1, C1GALT1C1L, TMEM176A, FDPS, CCHCR1, OR12D3, UGT1A1, HFE, MTX1, HLA-DQA1, ABCB8, ZKSCAN3, NME7, CSPP1, RAC1, GATAD2B, DDAH2, BMP5, BTN3A2, MCRIP2, PLEKHA5, TM4SF1, CD302, PPM1G, TRIM27, GIPR, NCAN, MUC21, RPS21, POU2AF2, NLGN1, HAPLN1, HSPA1B, SLC17A3, RAD51, UBXN2B, LAMC2, OXCT1, UGT1A6, SYMPK, PSCA, UGT1A10, CCDC32, NPR1, MUCL3, GPN1, APOE, RBL2, NRBF2, CAMKMT, GPSM3, H2BC12, ZNF512, DCAF16, TRIM26, LAMC1, SLC38A3, ALOX5, FAM220A, ZSCAN9, POC1B, SNX2, HLA-DQA2, CPNE8, RNF5, ERC2, ZKSCAN4, GMPPB, AIF1, MYRF, JRK, BTN3A1, RASIP1, TRAF3, CAPZA3, MLLT10, FAM184B, ATF6, THBS3, GMIP, H1-4, NEIL2, EFNA1, FBP1, KDELR2, SMG5, GNA12, ZNF165, SDCBP, ZFP57, TCF12, EFEMP1, TRIM10, OASL, RMDN3, SSBP4, GALNT4, SLC26A3, DPM3, SSR1, DUS3L, THADA, BMP4, PGBD1, RPL7A, HAPLN4, GCHFR, RPGRIP1L, PSORS1C1, SUN2, ZSCAN31, H2BC4, MORN3, NFKBIL1, LY6G5B, SRF, PHF2, PSTPIP1, UGT1A7, FECH, SMAD7, DDX39B, RBM6, WHAMM, HLA-DQB2, DUSP6, FUT6, HNF1A, ITGB6, NTN5, FBXO30, H1-6, SLC13A1, CDSN, TMEM176B, DCAF6, SMAD3, ACTB, DXO, DDR1, LST1, FBP2, MAP2K5, TMEM258, STRC, RFT1, UGT1A9, SNRPD2, TIMP4, FNDC4, RAMAC, TCF19, PBX2, MICA, APOM, SCG5, MCCD1, RNF123, LY6G6C, SAMM50, PLCZ1, ITIH4, MPIG6B, IRF2BP1, GCKR, AAGAB, PPM1B, HRK, CATSPER2, GDF7, OR52W1, DEFB135, TANK, GTF2H4, TMEM59L, MAPKAP1, S100A13, ELAPOR2, ABT1, LCORL, SATB2, GNAT1, ITIH3, SHPRH, HYAL3, C4B, TOMM40, MST1R, PHIP, ZSCAN23, FAM120A, C15orf40, CYP21A2, CACNA1D, ISL2, MUC22, C6orf15, JMJD1C, ADAR, CBY1, RPP21, CEP295, ABCB1, GATAD2A, WFIKKN1, SCAMP3, TNF, SKIDA1, EIF2B4, CRLF1, ATP13A1, C15orf62, POU2AF3, SLC50A1, WDR90, TRIM31, NANOS2, ZFP90, RAB40C, GATA4, GJB4, CSNK2B, AGPAT1, DUSP10, HLA-A, GPR52, SIRT4, FAM227A, FADS1, MUC1, KNL1, MPHOSPH8, RFXANK, GOLGA1, PRRT1, ABO, CCDC12, PIGQ, TSSK6, RPE, HLA-DRB5, RBMS1, SKOR1, SIX5, ABCG5, MICB, DMPK, IQCH, GRM8, SNX24, HLA-DRA, PPP6C, HLA-DPB1, FBXO46, FAM120AOS, APOC4, PNPLA3, MAB21L2, EGFL8, UGT1A4, AKTIP, C4A, PRR22, RBBP8NL, BORCS8, BKGD, MFAP1, MON1A, SULT2A1, BTBD1, KDM4C, REEP3, PRRC2A, HLA-DOB, PXK, CAMKV, NR2C2AP, RCN2, BMP2, UBR1, ARPC5L, CDKN2B, MYL3, FGF21, SCAPER, MED17, AOC1, PBX3, CILP2, MAF, FOXP2, ZKSCAN8, FDFT1, MPC2, BTNL2, C2, STIMATE, NR2F2, UGT1A8, NCAM1, HS1BP3, TNXB, PEX11A, DLD, ANPEP, LAMA5, RPUSD2, KCNH2, TRIM46, YY1AP1, CROT, CA10, PGPEP1, TM6SF1, HMGN4, HOMER2, SERPINA1, ZMYM5, REG3A, HLA-DQB1, EPM2A, GPR161, ETFA, HSPA5, DDX17, PRSS16, PREPL, CRX, CUL9, KLHL26, FOXA3, SUGP1, ABCG8, PTK7, NEO1, PRSS22, BTN1A1, PGCKA1, DAGLB, NOS3, CPLX2, SYT11, ATG9B, LY6G6F, C12orf43, CNGA4, BTN2A1, RABGAP1L, SNX13, TMEM161A, ADRM1, DIP2A, PJA2, FUT3, CRTC1, FLYWCH2, NCAPG, PDHB, KDELR3, PRDM6, C21orf58, FHIP1B, POU5F1B, RABEPK, WWTR1, ADAM15, SLC22A3, NCR3, CABLES2, SPHK2, FADS2, TMEM120B, LY6K, MFHAS1, POLR1H, TCF4, AGER, CTIF, QPCTL, RPLP0, MST1, CKMT1A, CHRNB2, CTSB, TUBGCP4, SMCO4, EIF3H, GJB5, KCTD6, IZUMO1, VWA7, SLC22A2, FOXP1, UBE2Q1, SLC27A3, CYP7A1, DCLK2, TTC39B, CYB561D2, BTN2A2, PLEKHH2, GBA1, SULT2B1, MAU2, C6orf47, H3C12, H2AC6, MYPOP, TM4SF4, POU5F1, ZSCAN16, TNRC6B, DEFB136, JOSD1, PTH1R, METTL26, MARCHF8, GREM1, SNX17, APOC1, HLA-DOA, MCM3AP, TOMM22, LDAH, SKIC2, DNAJC1, INKA1, CCDC149, ELL, GCN1, ATF6B, CHORDC1, TERF1, HDGFL3, FMN1, PSPC1, PTPN2, CA11, HLA-B, GMPR, UTP23, LY6G6D, HNF4A, HLA-DRB1, USP40, ADCY10, UBA7, ZNF513, LRPPRC, NRTN, RSPH6A, AKAP12, DIAPH3, TRIM38, PSMB9, LPAR2, SFMBT1, LY6G5C, VARS2, NARS1, NDUFA13, MAML3, DMC1, LINGO1, LTB, HLA-C, SYN2, LOC400499, FUT1, FUT2, H1-2, MAL2, STIMATE-MUSTN1, IFT172, FEN1, MAMSTR, YBEY, APOB, DAP3, IRAK1BP1, DNAH1, ZNF462, DEFB134, PPT2, DMWD, ATP8B1, GLDC, TAF1D, PDS5B, SEMA3F, ZNF184, WDR82, ZFAND4, CYP19A1, SPPL3, GPANK1, SFTA2, ATP6V1G2, INTS3, H2BC15, MUSTN1, EHMT2, TSPAN3, H4C3, PCNT, REX1BD, SH3BGRL2, WASHC2C, SCAI, MRPL2, MACIR, ZSCAN12, HLA-DPA1, ABCB4, SLC3A1, NFE2L3, FLNB, YJEFN3, DYNC2LI1, NSMAF, SLC44A4, H2BC5, LRRC25, OR52B2, NOTCH4, LRBA, LITAF, TM6SF2, WDR38, HCN3, VCAN, EML2, ENTREP3
